Paper: PMC7698519
Gene lists read by software from the paper's tables and supplementary files (Rummagene). Names were converted to human gene symbols, whatever the organism studied; row order is not kept.

Column: ijms-21-08679.nxml--Cell_Line; ijms-21-08679.nxml--Mean_Kinase_Statistic
Caption: Table 3 and **Table 4**  All pipelines’ (KRSA, UKA, PTM-SEA, and KEA3) weighted average percentile rankingsSRCINSRABLPDGFRTECRETEPHMETALKSYKJAKEGFRVEGFRAXLCSK
Genes (81): EPHB2 MATK BMX TXK PTK7 FES RYK PTK6 EPHA3 FGFR3 STYK1 EPHA7 ABL2 FGFR4 ERBB4 NTRK1 ALK FGFR1 NTRK2 FYN EPHB1 ZAP70 FGR PDGFRA ITK EPHA5 YES1 JAK2 BLK EPHA4 LCK FLT1 EPHB4 INSR EPHA1 FER TYRO3 ROS1 PDGFRB AXL SYK SLTM TEK ERBB2 ERBB3 DDR2 EGFR SRMS KIT CSF1R SRC NTRK3 HCK DDR1 LMTK1 JAK3 IGF1R CSK KDR MET FRK TNK2 LYN RET EPHA8 ABL1 BTK TYK2 EPHB3 INSRR EPHA2 FGFR2 FLT4 MERTK FLT3 PTK2 MST1R JAK1 LTK PTK2B TEC

Column: ijms-21-08679.nxml--Default
Caption: Table 3 and **Table 4**  All pipelines’ (KRSA, UKA, PTM-SEA, and KEA3) weighted average percentile rankingsSRCINSRABLPDGFRTECRETEPHMETALKSYKJAKEGFRVEGFRAXLCSK
Genes (74): EPHA8 ITK ERBB2 ZAP70 BTK LYN LTK PTK6 MATK JAK2 EGFR FLT3 ERBB3 EPHA3 SRC FGFR2 EPHB2 BLK FGFR4 FLT4 ALK INSR TYK2 EPHA4 RET TXK YES1 PTK2B PTK2 SRMS KIT ERBB4 TEC KDR MERTK STYK1 FES NTRK1 SYK CSK AXL LCK FRK JAK1 NTRK3 EPHA1 MET EPHB1 FLT1 TYRO3 FYN PDGFRB DDR1 PDGFRA MST1R FGFR1 HCK NTRK2 FER IGF1R FGFR3 INSRR BMX DDR2 CSF1R TEK EPHA2 RYK FGR JAK3 ABL2 EPHB3 TNK2 ABL1

Column: ijms-21-08679.nxml--Standardized
Caption: Table 3 and **Table 4**  All pipelines’ (KRSA, UKA, PTM-SEA, and KEA3) weighted average percentile rankingsSRCINSRABLPDGFRTECRETEPHMETALKSYKJAKEGFRVEGFRAXLCSK
Genes (80): EPHA4 BTK FYN LYN SRMS ROS1 KDR TYK2 FGR TNK2 PTK2B FGFR2 EPHB1 PTK2 JAK1 FLT4 KIT EPHA1 RET ZAP70 MERTK TXK FGFR3 JAK3 EPHB3 ERBB3 LMTK1 CSF1R IGF1R AXL FRK FGFR1 MATK LCK MST1R FER MAP2K1 DDR2 CHEK1 JAK2 TEC NTRK1 DDR1 MET ITK LTK FLT1 PDGFRB SRC EPHA3 EPHB2 BMX STYK1 TYRO3 ALK NTRK2 ERBB2 NTRK3 EPHA8 ABL2 PTK7 CSK INSRR EPHA2 RYK ABL1 MAP2K4 EGFR ERBB4 HCK PTK6 FLT3 BLK SYK FES INSR PDGFRA FGFR4 TEK YES1

Column: ijms-21-08679.nxml--Kinase
Caption: Table 3 and **Table 4**  All pipelines’ (KRSA, UKA, PTM-SEA, and KEA3) weighted average percentile rankingsSRCINSRABLPDGFRTECRETEPHMETALKSYKJAKEGFRVEGFRAXLCSK
Genes (21): CSK ALK PDGFRA KDR ABL1 RET EPHB3 AXL EPHA2 LYN FYN SRMS SRC ZAP70 TXK INSR LCK MST1R JAK2 PDGFRB EGFR

Column: ijms-21-08679.nxml--Family
Caption: Table 3 and **Table 4**  All pipelines’ (KRSA, UKA, PTM-SEA, and KEA3) weighted average percentile rankingsSRCINSRABLPDGFRTECRETEPHMETALKSYKJAKEGFRVEGFRAXLCSK
Genes (13): CSK MET EGFR AXL TEC RET SRC SYK ALK PDGFRB INSR EPHA1 KDR
